Paper: PMC4165906
Source: Rummagene, which extracts columns of genes from supplementary tables. Genes are given as human symbols even where the study used another organism, and not in the table's order.

Column: 13059_2014_435_MOESM4_ESM.txt--Gene
Genes (1706): AASS, ABAT, ABCA3, ABCB6, ABCC11, ABCC2, ABCC8, ABI2, ABI3, ABLIM1, ABLIM3, ABTB3, ACER3, ACOT2, ACOT4, ACOT9, ACSL5, ACSS1, ACSS2, ACTA2, ACTR3B, ADAMTS4, ADCY3, ADCY6, ADGRG5, ADGRG6, ADGRV1, ADIRF, ADORA1, ADSS2, AFDN, AFF3, AGAP2, AGR2, AGR3, AGTR1, AIM2, AIRE, AKR1E2, AKR7A3, AKT3, ALDH1A3, ALDH1L2, ALDH2, ALKBH3, AMH, AMZ1, ANG, ANKRD11, ANKRD35, ANKRD44, ANKRD50, ANO2, ANXA1, ANXA2, ANXA2R, ANXA3, ANXA8L1, ANXA9, AOAH, AP3B2, APBA2, APBB1IP, APBB2, APOA1, APOBEC2, APOBEC3B, APOBEC3C, APOBEC3H, APOD, APOF, APOL1, APOL3, AQP1, AQP3, AQP5, ARAP2, AREG, ARFIP2, ARHGAP11A, ARHGAP15, ARHGAP25, ARHGAP30, ARHGAP4, ARHGAP9, ARHGDIB, ARHGEF2, ARID5B, ARL11, ARL4A, ARL4C, ARL4D, ARPC1B, ARSJ, ART3, ART4, ASB2, ASCL2, ASH2L, ASTN2, ATF7IP2, ATP10A, ATP1B1, ATP6V1B1, ATP7B, AURKC, AZGP1, B3GALT4, B3GAT1, B3GNT3, B3GNT5, BAG2, BAG3, BAG4, BAHCC1, BAIAP3, BAMBI, BANK1, BATF2, BBOF1, BBOX1, BCAR3, BCAS1, BCL11A, BCL2, BCL2L14, BECN1, BEND7, BFSP1, BHLHE40, BIK, BIN2, BIVM, BLCAP, BMAL2, BMERB1, BMI1, BMP6, BMPR1B, BNIPL, BOC, BOK, BRI3, BST2, BTD, BTF3, BTG2, BTG3, BTK, BTLA, BTN3A2, BTN3A3, BZW1, C11orf21, C11orf52, C15orf62, C16orf89, C19orf33, C19orf38, C1QB, C1QC, C1QTNF3, C1QTNF4, C1R, C1S, C1orf115, C1orf159, C1orf198, C1orf21, C1orf210, C2, C2orf81, C3orf18, C3orf52, C4BPB, C5orf22, C6orf141, C6orf15, C8orf48, CA12, CA14, CA8, CABCOCO1, CACFD1, CACNA1C, CACNA1H, CACNG4, CALHM6, CALML4, CALML5, CAMK1D, CAMK2B, CAMK2D, CAMK2N1, CAP2, CAPN13, CAPN8, CAPN9, CAPS, CARD16, CARD8, CARD9, CASP10, CASP4, CASQ2, CATSPERT, CAV3, CBFA2T3, CBLC, CBR1, CBX4, CCDC106, CCDC170, CCDC24, CCDC73, CCDC82, CCDC88B, CCDC89, CCDC9B, CCL19, CCL28, CCL5, CCN6, CCNA2, CCND1, CCR2, CCR5, CCR7, CCRL2, CD109, CD180, CD19, CD2, CD247, CD27, CD28, CD320, CD33, CD37, CD38, CD3D, CD3E, CD3G, CD44, CD48, CD5, CD52, CD53, CD59, CD6, CD74, CD79A, CD79B, CD82, CD8B, CDC123, CDC42BPA, CDC42EP1, CDCA7, CDH19, CDH3, CDIN1, CDK12, CDK14, CDK2AP1, CDK6, CDKL2, CDKN1B, CDO1, CEACAM6, CEACAM7, CECR2, CELSR1, CELSR2, CEP126, CEP15, CES3, CFAP251, CFAP45, CFAP69, CFAP91, CFB, CFI, CFP, CGA, CHAD, CHCHD5, CHD1, CHDH, CHI3L1, CHI3L2, CHKA, CHMP4A, CHMP4C, CHRAC1, CHRD, CHRNA9, CHST1, CHST2, CHST3, CHST8, CHURC1, CIB1, CIBAR1, CIDEB, CIITA, CILP, CIPC, CISD3, CISH, CKMT1A, CLASP2, CLCF1, CLDN1, CLDN12, CLDN3, CLEC7A, CLIC3, CLIC6, CLIP4, CMBL, CMTM5, CNN3, CNR2, CNRIP1, CNTD1, COA3, COCH, COG2, COG7, COL6A3, COQ7, CORO1A, CORO2A, COX6C, COX7A1, CP, CPPED1, CRAT, CREB3L2, CREB5, CRNKL1, CRTAM, CRY2, CRYAB, CRYBG2, CSAD, CSF3R, CSK, CSRP3, CST9, CSTA, CSTF2T, CT83, CTLA4, CTNND2, CTSK, CTSW, CTSZ, CX3CL1, CXCL10, CXCL17, CXCR3, CXCR4, CXCR5, CXCR6, CXXC5, CYB5A, CYB5D1, CYB5R1, CYB5R2, CYFIP2, CYP2B6, CYP4X1, CYP4Z1, CYRIA, CYTH4, CYTIP, DALRD3, DAP, DAPK2, DAPP1, DBI, DBNDD2, DCAF10, DCAF4, DCAF7, DCP2, DDO, DDR2, DDX43, DEK, DEMA1, DENND1B, DENND1C, DENND2D, DEPP1, DGKE, DHCR24, DHCR7, DHRS2, DIAPH1, DIO1, DIRAS1, DIS3L, DKK4, DMRTC2, DMXL1, DNAAF11, DNAH5, DNAJA4, DNAJC22, DNALI1, DNASE1L2, DOK1, DOK2, DOK7, DOP1B, DPYSL5, DQX1, DRC11, DRC12, DSC2, DSC3, DSG3, DSTN, DTX3L, DUOX1, DUOXA1, DUSP22, DUSP4, DUSP5, DUSP6, DYNC1I2, DYRK4, DZIP1L, E2F3, ECHDC1, ECM1, ECSCR, ECT2, EEF1A2, EFCC1, EFHD2, EFNA1, EFNA2, EFS, EGF, EGFL8, EGFR, EGLN2, EGLN3, EID3, EIF5A2, ELF3, ELF5, ELOC, EMB, EMC3, EMILIN1, EMP1, EMP2, EMX1, ENO2, ENO3, ENPP1, ENTPD3, ENTPD5, EPHB1, EPHB3, EPHB6, EPHX1, EPHX4, EPSTI1, ERBB3, ERBB4, ESR1, ESRP1, ETFB, ETNK2, ETS1, ETV7, EVA1B, EVI2A, EVI2B, EXOC2, FAAH, FABP7, FADD, FADS2, FAH, FAM107A, FAM110C, FAM120B, FAM135B, FAM167A, FAM171A1, FAM174B, FAM178B, FAM234B, FAM24B, FAM25A, FAM3B, FAM3D, FAM47E, FAM78A, FAM78B, FAM90A1, FAR2, FAS, FASLG, FASN, FAT1, FAXDC2, FBP1, FBP2, FBXL2, FBXL7, FBXO15, FBXO32, FBXO38, FCGRT, FERMT3, FES, FGD2, FGF2, FITM1, FKBP10, FKBP1B, FLNB, FMN1, FMNL1, FMO4, FMOD, FOLR1, FOSL2, FOXA1, FOXA3, FOXL1, FOXN3, FSCN1, FSIP1, FUOM, FUT1, FUT2, FUT3, FUT7, FUZ, FXYD1, FXYD5, FYB1, FYCO1, FYN, FZD1, FZD7, GABRP, GAD1, GALM, GALNT14, GALNT6, GALNT7, GAPVD1, GAREM1, GARNL3, GASK1A, GASK1B, GATA3, GBP1, GBP2, GBP4, GBP5, GCA, GCLM, GCM1, GCNT2, GDAP1, GDF15, GDF9, GFRA1, GFUS, GGT1, GGT6, GHRL, GIMAP6, GJA1, GJB3, GJB5, GJB7, GLG1, GLIS1, GLTP, GLUL, GLYATL1, GLYATL2, GMFG, GNB4, GNLY, GNPNAT1, GP1BB, GPAT4, GPD1L, GPER1, GPR132, GPR160, GPR162, GPR171, GPR18, GPR183, GPRIN2, GPSM2, GPSM3, GPT, GPX2, GPX7, GRAMD2A, GRAP2, GRB7, GREB1, GRIK3, GSDMB, GSDMC, GSN, GSPT2, GSTM2, GSTM3, GSTM5, GSTO2, GSTP1, GSTT1, GYPC, GZMA, GZMB, H1-1, H4C12, H4C5, HAPLN3, HAVCR2, HCLS1, HCST, HDAC11, HDGFL3, HELB, HEXIM1, HGD, HLA-A, HLA-DMA, HLA-DMB, HLA-DPA1, HLA-DPB1, HLA-DQA1, HLA-DRA, HLA-F, HMBOX1, HMGCLL1, HMGCS1, HMGCS2, HOMER1, HORMAD1, HOXB13, HOXB2, HOXB3, HOXB4, HOXB9, HOXC10, HOXC13, HOXD3, HPDL, HPX, HRH1, HSD11B2, HSPB2, HSPB8, HSPB9, HVCN1, HYI, HYPK, ICA1, ICOS, ID4, IDE, IDO1, IFFO1, IFFO2, IFI27, IFI44L, IFIT1, IFIT3, IFIT5, IFITM1, IFITM3, IFNGR2, IFT140, IFT57, IFT88, IGF1R, IGF2BP3, IGFALS, IGFBP5, IGFBP6, IGLL1, IGSF9, IKBKB, IL10RA, IL12A, IL12RB1, IL12RB2, IL16, IL17RD, IL17RE, IL18, IL18BP, IL1R2, IL20, IL20RA, IL21R, IL22RA2, IL2RA, IL2RB, IL2RG, IL32, IL34, IL4R, IL6ST, IMMP2L, INAVA, INPP5D, INPP5J, IP6K3, IPO5, IRAG2, IRF1, IRF6, IRS1, IRX2, ISG15, ISG20, ISL2, ITGA4, ITGAL, ITGB2, ITGB7, ITK, ITPKA, ITPRID2, ITPRIP, ITPRIPL1, ITPRIPL2, JAKMIP1, JAKMIP3, JAM3, JHY, JMJD8, JPT1, JSRP1, KATNIP, KAZALD1, KCNB1, KCNC2, KCND3, KCNE4, KCNG1, KCNH8, KCNJ11, KCNJ3, KCNK1, KCNK15, KCNK5, KCTD14, KCTD3, KCTD6, KDELR3, KHDRBS3, KIAA1191, KIAA1549L, KIF12, KIF26A, KIF3B, KIF3C, KLHDC8B, KLHDC9, KLHL1, KLHL41, KLHL5, KLHL6, KLRD1, KLRG1, KMO, KRT14, KRT15, KRT16, KRT17, KRT18, KRT222, KRT37, KRT7, KRT81, KRT86, KRTAP3-1, KRTCAP3, KTN1, LAD1, LAMB2, LAMB3, LAMP3, LAPTM5, LARGE1, LARGE2, LAT, LAX1, LBP, LBR, LCAT, LCK, LCOR, LCP2, LDHB, LDHC, LEMD1, LGALS3, LGALS3BP, LIMCH1, LIMD2, LIME1, LIX1L, LMO3, LMO4, LMOD2, LONRF2, LPIN1, LPIN2, LRATD2, LRG1, LRIG3, LRRC10B, LRRC17, LRRC25, LRRC31, LRRC56, LRRK1, LRRN1, LRRN3, LSM1, LSS, LST1, LTB, LTF, LXN, LY6D, LY6E, LY6G6C, LY75, LY9, LY96, LYPD6, LYPD6B, M1AP, MAB21L4, MACROH2A2, MAD2L1, MAEL, MAG, MAL2, MALL, MAP10, MAP1LC3A, MAP2K4, MAP2K6, MAP3K14, MAP3K20, MAP6, MAP9, MAPK10, MAPKAPK2, MAPT, MARCKS, MARVELD2, MAST4, MAT1A, MCCC2, MCCD1, ME3, MEAK7, MED13L, MED24, MEGF6, MEGF9, MEIS2, MEIS3, MELTF, METRN, MFGE8, MFNG, MGAT1, MGAT5, MGST1, MIA, MID1, MISP, MKRN3, MLEC, MLKL, MLPH, MMP19, MMP7, MNAT1, MOCOS, MPEG1, MPP2, MPP3, MPV17L, MPZL1, MPZL2, MRAP2, MRPL11, MRPL45, MRPS21, MRPS30, MRTFB, MS4A1, MSANTD4, MSMB, MSN, MSRA, MST1, MST1R, MT1E, MTA3, MTBP, MTERF2, MTG2, MTMR11, MTMR8, MTRES1, MUC1, MUC15, MUC16, MUCL1, MUSTN1, MX1, MXRA8, MYCN, MYEOV, MYL11, MYL9, MYLK2, MYO1G, MYO5C, MYOZ3, MYT1, N4BP2L1, NAA38, NAALADL1, NAB2, NAIF1, NAMPT, NAPA, NAPRT, NARS2, NAT1, NBEA, NCAM2, NCDN, NCF4, NCKAP1L, NCR3, NDRG2, NDUFA7, NDUFB9, NECAB3, NECTIN2, NEDD4L, NEK10, NEK11, NEO1, NES, NET1, NFATC4, NFE2L3, NFIX, NFKBIE, NFKBIZ, NHERF1, NHLRC4, NKAIN1, NKG7, NLRC5, NLRP2, NME3, NME5, NMI, NMNAT3, NOSTRIN, NOVA1, NOXO1, NPDC1, NPM3, NPR2, NR0B2, NR2E3, NR3C1, NRIP3, NRXN3, NSD3, NT5DC2, NT5DC3, NT5M, NTN4, NTRK3, NUDT8, NUP93, NUPR1, NXN, NYNRIN, OAF, OAS2, ODAD4, ODC1, OGFRL1, OLFM1, OLFML1, ONECUT2, ORAI3, ORM1, ORMDL3, OSBPL6, OSCP1, OSGIN2, OTUD7B, OVOL2, OXCT1, OXNAD1, P2RX5, P2RY14, P2RY2, P2RY6, PABPC4L, PACSIN2, PAK1, PALM, PAPSS1, PAPSS2, PAQR6, PARD6B, PARP14, PARP9, PATZ1, PAX8, PBX4, PCDH1, PCDHA11, PCDHA9, PCDHB11, PCDHB13, PCDHB14, PCED1B, PCOLCE, PCSK4, PDCD4, PDE3B, PDLIM4, PDXK, PDZK1, PDZK1IP1, PEBP4, PER3, PEX3, PFDN2, PGAP3, PGAP4, PGGHG, PGLYRP2, PGR, PHACTR2, PHETA2, PHF19, PHGDH, PHYHD1, PID1, PIGT, PIK3CD, PIM1, PIP, PIP4K2B, PIP5K1B, PIWIL2, PKMYT1, PKN3, PKP1, PLA2G2A, PLA2G3, PLA2G4A, PLA2G4F, PLAAT1, PLAAT4, PLAAT5, PLAC8, PLAT, PLBD1, PLCB1, PLCB4, PLCD4, PLCH1, PLCH2, PLD1, PLEK, PLEKHA4, PLEKHF2, PLIN5, PLK1, PLK2, PLPP7, PLPPR3, PLS1, PLXNB1, PNLDC1, PNMA1, PNMA3, PNOC, PNPLA3, POMC, POMGNT2, PON3, POU4F1, PPARD, PPDPF, PPM1J, PPP1R14A, PPP1R16B, PPP1R1B, PPP1R3B, PPP1R3C, PPP2R2C, PPT1, PRAME, PRDM4, PRDM6, PRF1, PRKAG3, PRKCB, PRKD3, PRKX, PRLR, PRNP, PROM1, PROS1, PRPH2, PRR15, PRRG2, PRRT2, PRRT3, PRSS16, PRXL2A, PSAT1, PSCA, PSD3, PSMD3, PSMG1, PSTPIP1, PTGDS, PTGER2, PTGIS, PTK7, PTPN22, PTPN7, PTPRCAP, PTPRN2, PTPRT, PVRIG, PXMP4, PYCARD, PYGB, PYGM, PYY, QPRT, QRSL1, QSER1, RAB11FIP1, RAB17, RAB20, RAB30, RAB34, RAB38, RAB39B, RAB3B, RABEP1, RADIL, RALGPS1, RAMP2, RANBP17, RANGRF, RAPGEFL1, RAPSN, RARA, RASAL2, RASAL3, RASEF, RASSF10, RASSF2, RASSF4, RASSF5, RBM24, RBP1, RBP5, REG4, RELT, REPS2, RERG, RETREG1, RFTN1, RGL2, RGL4, RGS11, RGS20, RGS22, RHBDF1, RHEX, RHOB, RHOBTB2, RHOBTB3, RHOC, RHOD, RHOH, RHOU, RIC8B, RIN2, RIPK3, RIPK4, RIPPLY3, RLBP1, RMND1, RNF138, RNF144B, RNF145, RNF19A, RNF212, RNF217, RNF43, ROPN1B, RORC, RPH3AL, RPL26L1, RPL39L, RPL3L, RPL8, RPP25, RPS6KA2, RPS6KL1, RRAGC, RRM2B, RSF1, RTN4IP1, RTN4RL1, RTP4, RUNDC1, RUNX2, RUNX3, S100A1, S100A10, S100A14, S100A16, S100A2, S100A3, S100A4, S100A6, S100A7, S100A9, S100G, S100P, S1PR3, S1PR4, SACK1E, SACK1H, SACS, SAMD12, SAMD3, SASH1, SASH3, SATB2, SCAND3, SCCPDH, SCD, SCG5, SCGB3A1, SCGN, SCIN, SCML4, SCN2B, SCNN1A, SCRG1, SCRN1, SCUBE2, SCUBE3, SDC4, SDCBP2, SDHAF3, SDR16C5, SDR42E1, SDSL, SEC14L2, SEC63, SEL1L3, SELENBP1, SELPLG, SEMA3B, SEMA3E, SERHL2, SERINC4, SERP2, SERPINA1, SERPINA11, SERPINA3, SERPINA5, SERPINA6, SERPIND1, SERPINF1, SESN1, SETBP1, SFN, SFT2D2, SFXN2, SGCA, SH2D1A, SH2D4A, SH3BP4, SH3GLB2, SH3KBP1, SH3TC2, SHC2, SHC4, SHISA4, SHISA9, SHROOM1, SIAH2, SIDT1, SIM2, SIPA1L3, SIT1, SIX1, SIX2, SKAP1, SKIL, SLA, SLA2, SLAMF1, SLAMF8, SLC12A4, SLC13A3, SLC15A3, SLC16A1, SLC16A2, SLC16A4, SLC16A5, SLC16A9, SLC19A2, SLC1A5, SLC20A2, SLC22A16, SLC25A12, SLC25A27, SLC25A29, SLC25A33, SLC25A35, SLC26A1, SLC2A12, SLC35C1, SLC35F3, SLC36A4, SLC39A6, SLC40A1, SLC43A3, SLC44A4, SLC49A3, SLC4A11, SLC52A3, SLC5A1, SLC6A14, SLC7A4, SLC7A8, SLFN11, SLFN12, SLFN13, SLFN5, SMAGP, SMC4, SMCO3, SMIM11, SMIM15, SMIM20, SMO, SMOC2, SNCG, SNORC, SNTG2, SNURF, SNX20, SNX24, SNX25, SOAT2, SOD3, SORCS2, SOSTDC1, SOX10, SOX11, SOX2, SOX9, SP110, SP140, SP140L, SPAG16, SPAG17, SPAG6, SPARC, SPARCL1, SPATA18, SPATC1L, SPDEF, SPESP1, SPG11, SPMIP4, SPMIP5, SPN, SPNS3, SPOCK2, SPRY1, SPSB1, SPTBN4, SQLE, SRARP, SRCIN1, SREBF1, SSH3, SSPN, ST6GAL1, ST6GALNAC1, STAC3, STARD10, STARD3, STAT5A, STAU2, STC2, STEAP2, STK17A, STK17B, STK32B, STK32C, STON1, STOX2, STYK1, SUCO, SULT1A2, SUSD2, SYCE1, SYCP2, SYNC, SYNE4, SYT15, SYT17, SYTL2, SYTL4, TACSTD2, TAF2, TAFA5, TAGAP, TAGLN, TAL2, TAMALIN, TAP1, TAPT1, TAT, TBC1D10C, TBC1D24, TBC1D9, TBX3, TCAP, TCEAL4, TCF15, TCF7, TCIM, TCL1A, TCP10L, TDRD1, TDRD12, TENT4B, TENT5A, TENT5B, TES, TESMIN, TESPA1, TEX30, TF, TFAP2B, TFF1, TFF3, TFPT, TGFB2, TGFB3, TGFBR3, TGM1, THEMIS2, THNSL2, THPO, THRSP, THSD4, TIGD2, TIGIT, TINAGL1, TIPE2, TK2, TLCD3B, TLE4, TLE6, TLR1, TLR2, TLR9, TM4SF1, TM4SF18, TMC8, TMED3, TMEM101, TMEM117, TMEM132A, TMEM139, TMEM150C, TMEM213, TMEM220, TMEM25, TMEM26, TMEM268, TMEM40, TMEM61, TMEM71, TMEM86A, TMOD4, TMPRSS13, TMPRSS3, TMPRSS4, TMPRSS5, TMPRSS6, TNF, TNFAIP2, TNFAIP8, TNFRSF13C, TNFRSF18, TNFRSF4, TNFRSF9, TNFSF10, TNFSF14, TNNT1, TNS2, TOB1, TOX3, TOX4, TP53INP2, TP53RK, TPBG, TPD52, TPM1, TPM2, TPRG1, TRAF1, TRAF2, TRAF3IP3, TRAF5, TRAK1, TREML2, TRH, TRIB3, TRIM17, TRIM22, TRIM29, TRIM47, TRIM58, TRIM68, TRIP6, TRPM2, TRPS1, TRPV2, TRPV6, TSC22D1, TSKU, TSPAN11, TSPAN12, TSPAN32, TSPYL5, TTC13, TTC22, TTC39C, TTC9, TTLL4, TUBA4A, TUFT1, TUT4, TXK, UBASH3A, UBE2E3, UBE2L6, UBR5, UBXN10, UBXN11, UBXN6, UCK2, UCN, UGT2B10, UGT2B4, UGT8, UHMK1, UMOD, UNC119, UNC13A, UQCRQ, URB2, USP47, VAMP5, VASH1, VAV1, VCAM1, VIPR2, VIT, VPS37B, VSIR, VTCN1, VXN, WASF3, WASHC5, WDFY3, WFDC2, WIPF1, WNK4, WWP2, WWTR1, XBP1, XK, XKR6, YBX3, YIF1B, YOD1, YPEL2, YPEL3, YWHAZ, ZAP70, ZBED2, ZBTB18, ZBTB32, ZBTB41, ZBTB5, ZC3H12C, ZC3HAV1L, ZC4H2, ZDHHC2, ZDHHC4, ZFP82, ZFTRAF1, ZFX, ZG16B, ZIC1, ZIK1, ZKSCAN7, ZMYND10, ZNF101, ZNF134, ZNF135, ZNF16, ZNF175, ZNF177, ZNF205, ZNF214, ZNF215, ZNF229, ZNF239, ZNF256, ZNF30, ZNF300, ZNF311, ZNF334, ZNF385A, ZNF415, ZNF418, ZNF471, ZNF502, ZNF512, ZNF516, ZNF518B, ZNF549, ZNF552, ZNF556, ZNF563, ZNF572, ZNF577, ZNF606, ZNF608, ZNF655, ZNF667, ZNF671, ZNF703, ZNF721, ZNF75A, ZNF773, ZNF776, ZNF875, ZNF879, ZNRF3, ZP1, ZP2, ZSCAN18, ZSCAN31, ZYX

Column: 13059_2014_435_MOESM7_ESM.txt--Gene
Genes (912): ABAT, ABI2, ABI3BP, ABL1, ACOT12, ACSM5, ACTA2, ACTL6B, ACTMAP, ADA2, ADAMTS4, ADAMTSL1, ADAMTSL5, ADCY4, ADGRL4, ADIG, ADORA1, AFAP1L1, AFAP1L2, AHDC1, AIF1L, AIFM3, AKAP13, AKR1C8, AKR7L, AKT1, AKT2, ALDH3A1, ALDH3B1, ALDH5A1, ALKAL1, ALOX12, ALOX5, ALPL, AMT, ANGPTL2, ANKRD53, ANKS1B, ANO1, ANXA1, ANXA13, APOA1, APOBEC3C, APOL6, AQP1, ARAP3, ARB2A, ARF5, ARHGAP30, ARHGAP6, ARPP21, ASCL4, ATP6V0A1, ATP6V0A4, ATP6V1B1, AURKC, B3GAT2, B3GNT5, B3GNT7, BAAT, BAK1, BARHL2, BCAN, BCAS4, BCHE, BCO1, BHMT, BIRC5, BLOC1S1, BPI, BRD4, BRF2, BRI3, BTN2A2, C12orf71, C14orf39, C15orf62, C19orf38, C1QL1, C1QTNF12, C1R, C1S, C1orf52, C1orf54, C20orf173, C22orf15, C22orf31, C2CD4D, C2orf80, C2orf81, C5AR1, C8orf58, CA12, CA3, CACNA1B, CACNG7, CAD, CALML4, CAPN1, CARD14, CARD9, CARTPT, CASKIN2, CASS4, CATSPERT, CCDC13, CCDC17, CCDC178, CCDC181, CCDC197, CCDC81, CCDC89, CCDC91, CCK, CCL19, CCL5, CCNI, CCR7, CD180, CD226, CD40, CD6, CDC42BPG, CDC42EP1, CDK14, CDK2AP1, CDO1, CECR2, CFAP141, CFAP44, CFTR, CHCT1, CHI3L1, CHID1, CHMP1B, CHPF2, CHST2, CHST3, CIDEA, CIDEC, CILP, CIMIP2B, CKMT2, CLDN15, CLDN22, CLDN6, CLEC11A, CLEC14A, CLEC1A, CLEC4G, CLIP4, CLU, CMTM5, CNIH3, CNMD, CNN1, CNTF, CNTN2, CNTNAP5, COA1, COL11A1, COL1A1, COL26A1, COL28A1, COL3A1, COL5A2, COQ8B, COQ9, CORIN, COX7A1, CPA1, CPNE8, CPT1B, CPT2, CPXM1, CRH, CRISP2, CRISPLD2, CROCC, CRTAP, CRTC1, CRY2, CRYAB, CRYBB3, CRYGD, CSDC2, CSNK1E, CST11, CSTA, CTPS1, CUL7, CX3CL1, CXCL12, CXCL9, CYP26C1, CYP2A13, CYP2A6, CYP2B6, CYP2F1, CYP4F22, CYP4F3, CYREN, CYTL1, DAND5, DAW1, DBX1, DCLK1, DCUN1D3, DDR2, DDTL, DEFB132, DENND2B, DEPP1, DLEU7, DMRTA2, DNASE1L2, DNM3, DOK4, DOK5, DOK7, DPP6, DSC3, DSG1, DSG3, DTNA, DUSP29, DVL3, EBF1, ECRG4, EDN2, EDN3, EDNRB, EEF1A2, EGFLAM, EHD1, ELAC1, ELAVL4, ELOA, EMC3, EMILIN1, ENPP2, EOGT, EPHX3, EPS8L1, EPSTI1, ERAL1, ERGIC1, ERICH6B, ERN1, ERN2, ESPN, ESRRG, ETV2, EVX1, F2RL2, F2RL3, FABP5, FABP7, FAM131A, FAM180B, FAM181A, FAM193A, FAM222A, FAM78B, FAN1, FASTKD4, FAXDC2, FBP1, FBXL19, FBXO39, FBXO40, FBXO47, FBXW10, FBXW10B, FCGRT, FES, FFAR3, FGD4, FGF11, FGF2, FGF8, FHL3, FLACC1, FLRT2, FLT3, FMO2, FNDC1, FOLR1, FOXB1, FOXB2, FOXD4, FOXE3, FOXG1, FOXJ1, FOXL2, FOXR1, FPGS, FUOM, FUT3, FZD7, GABRA4, GABRP, GALNT13, GALNT17, GALR1, GALT, GAREM2, GBP6, GBX2, GCM2, GCNT2, GDF1, GDF3, GDF5, GFAP, GGT5, GHSR, GIPC2, GIPR, GJA4, GLE1, GLI3, GLIPR1L1, GLIPR2, GP2, GPATCH4, GPC2, GPR25, GPR62, GPR68, GPSM1, GPX7, GRAMD2A, GRAP2, GRHPR, GRIA1, GRIA4, GRIK4, GRM6, GSDMA, GSN, GSTA4, GSTM5, GYPC, H1-1, H4C13, HAAO, HAPLN1, HBA1, HBQ1, HDC, HEPHL1, HERC5, HIF3A, HJV, HMX2, HOXA4, HOXA5, HOXA9, HOXD13, HOXD8, HOXD9, HPD, HSD11B1, HSPA12B, HSPB2, HSPB6, HTR1B, HTR5A, HYAL1, ICAM2, ICAM4, IFFO1, IFITM3, IFT56, IGFBP2, IHO1, IKZF4, IL17B, IL1A, IL23A, IL2RB, IL32, IL4R, INA, INHBC, INKA2, INPP1, INPP5B, INSL4, IQCN, IRAG1, IRF4, IRF9, ISLR, ITGA4, ITGA5, ITGA7, ITPKA, ITPRIPL1, IZUMO1, IZUMO1R, IZUMO2, JAK3, JAKMIP2, JCAD, JCHAIN, KBTBD11, KCNA4, KCNA7, KCNAB3, KCNE3, KCNH7, KCNJ2, KCNK7, KCNQ5, KCNS1, KCNV2, KCTD19, KCTD4, KDELR1, KDR, KIAA1614, KIF5A, KLF1, KLF11, KLHDC7B, KLHDC8A, KLHL1, KLHL21, KLHL25, KLHL26, KLHL33, KRT17, KRT32, KRT39, KRT71, KRTAP1-5, KRTAP5-9, KRTDAP, L1TD1, LAMA4, LARGE2, LAYN, LCAT, LCN2, LDAF1, LDHAL6A, LEFTY2, LEP, LFNG, LGALS2, LGALS3BP, LGI4, LHX1, LIME1, LINGO4, LMAN1L, LMNA, LMO4, LOXL1, LPAR4, LPIN2, LRP2BP, LRP4, LRRC17, LRRN4CL, LRRTM2, LTC4S, LTK, MAB21L1, MACROH2A1, MAGI2, MALL, MAP1A, MAP1LC3B2, MAP3K7CL, MARCHF1, MARCHF3, MAST1, MCEMP1, MEI1, MEIS1, MEOX1, METRNL, MFAP4, MGARP, MIA, MIA2, MICAL2, MLH3, MMP14, MMP19, MMP2, MMP7, MMRN2, MOGAT1, MOS, MRPL23, MS4A8, MSC, MSI1, MSI2, MTNR1B, MTSS2, MUSTN1, MX2, MXRA7, MYBBP1A, MYBPC1, MYF5, MYF6, MYH9, MYO15A, MYOM3, MYORG, NAALADL1, NAV3, NBEA, NCF4, NCOA1, NDRG2, NEFM, NES, NETO1, NEURL2, NEUROD1, NFAM1, NHERF2, NHSL1, NICN1, NID1, NID2, NKAIN1, NKAPL, NKX2-3, NKX2-4, NKX2-5, NKX2-8, NMS, NOL9, NOX4, NPBWR1, NPHS2, NPR2, NPTN, NPTX2, NPY, NR2E1, NRARP, NRN1, NUP210, NXPH2, NYNRIN, OCSTAMP, ODF4, OGDH, OLFML1, OLFML3, OLIG3, OPN4, OR2C3, OTP, OTUD7A, OTX2, OXT, P2RX6, P2RY11, PALM2AKAP2, PARP15, PAX3, PAX7, PAX9, PBXIP1, PCDH11X, PCDH12, PCDH8, PCDHA10, PCDHB15, PCDHGA10, PCDHGA11, PCDHGA12, PCDHGA6, PCDHGA8, PCDHGA9, PCDHGB2, PCDHGB4, PCDHGB5, PCDHGB6, PCDHGB7, PCDHGC5, PCSK1, PDCD1LG2, PDE1C, PDLIM4, PDLIM7, PEAK3, PFKFB3, PFN3, PGLYRP2, PHOX2A, PHYHD1, PHYHIPL, PIGR, PIGZ, PITX1, PLA2G3, PLA2G5, PLAC9, PLAU, PLCH1, PLEKHA4, PLEKHG7, PLIN4, PNMA8B, POLR2C, POLR3E, POPDC2, PORCN, POU2AF3, POU3F3, POU4F1, POU4F2, PPP1R14A, PPY, PRAM1, PRAP1, PRLHR, PROCA1, PROM1, PRPF40B, PRR23C, PRR5, PRRC2B, PRSS54, PRX, PSMG3, PSTPIP1, PTGDR, PTGDS, PTK7, PTPN23, PTPN3, PTPRF, PTPRN, PTPRR, PTPRS, PUF60, PXDC1, PYGB, RAET1E, RAPGEF5, RARRES2, RASAL3, RASGRP4, RASSF1, RASSF2, RASSF6, RBP1, RBPJL, RBPMS, RDH5, REC8, REM1, RFTN2, RFX8, RGR, RGS20, RGS3, RILPL1, RIMS3, RIPK4, RLBP1, RNASE6, RNASE7, RNF216, RNF220, RPH3AL, RPL22, RPS6KA3, RRM2, RSPO2, RTN4R, RUBCNL, RUSC2, RXFP4, S100A2, S100A3, S100A4, S100A5, SACK1A, SACK1F, SALL1, SALL2, SALL3, SCD5, SCG5, SCGB3A1, SCRG1, SCRIB, SCUBE1, SEC14L3, SEC31B, SEMA3G, SEMA4A, SEMA4G, SERPINA12, SERTAD2, SETD1A, SEZ6L2, SGCD, SGIP1, SHLD1, SIGIRR, SIGLEC1, SIL1, SIPA1, SIX6, SLC12A4, SLC13A1, SLC14A1, SLC15A3, SLC16A6, SLC17A8, SLC17A9, SLC18A3, SLC22A15, SLC22A16, SLC23A2, SLC25A18, SLC25A2, SLC25A34, SLC2A14, SLC2A2, SLC30A8, SLC34A1, SLC35F1, SLC38A4, SLC4A11, SLC52A3, SLC5A1, SLC6A17, SLC7A14, SLC7A3, SLIT2, SLITRK4, SLX9, SMARCB1, SMYD2, SNORC, SNX18, SOD3, SOSTDC1, SOX1, SOX10, SOX15, SOX17, SP7, SPACDR, SPAG6, SPARC, SPHK2, SPHKAP, SPINK8, SPMIP8, SPNS3, SPOCK2, SPRED3, SRRD, SSPN, SST, ST8SIA3, STAC, STAP2, STAT5A, SURF6, SYCP1, SYNC, SYNDIG1L, SYNPO, SYTL3, SYVN1, TACC1, TACR2, TAFA3, TAGLN, TAL1, TAMALIN, TBC1D24, TBKBP1, TBX15, TBX18, TBX20, TBX4, TBXT, TCF21, TCTN1, TDRD10, TGFB1I1, TGFBR1, TGM7, THBS4, THSD4, TIE1, TIGD3, TIMM50, TINAGL1, TIPE3, TLN1, TLX1, TLX3, TM4SF18, TMC7, TMCO4, TMEM115, TMEM132B, TMEM140, TMEM158, TMEM179B, TMEM190, TMEM204, TMEM213, TMEM35A, TMEM51, TMPRSS4, TMPRSS5, TMPRSS6, TNFAIP6, TNFRSF1A, TOR4A, TOX2, TP53AIP1, TPD52L3, TPM2, TPST1, TRAF3IP2, TRANK1, TRAPPC3L, TREM2, TRH, TRIM17, TRIM38, TRIM65, TRIM72, TSC22D4, TSKS, TSPAN10, TSSC4, TSSK1B, TSSK6, TULP3, UAP1L1, UCKL1, UCN, UGT3A1, UGT3A2, UNC13D, UPK1A, UPP2, USP44, UTF1, VAC14, VASN, VAX1, VCAM1, VGLL4, VKORC1, VNN1, VPS13D, VPS18, VSTM2B, VWA2, VWCE, VXN, WDR97, WFDC11, WFDC6, WNK4, WNT10A, WNT2B, WRAP73, WT1, XRCC3, YPEL4, ZC3H12D, ZDHHC24, ZEB2, ZFP42, ZFR, ZHX3, ZIC1, ZIC5, ZMIZ2, ZNF106, ZNF177, ZNF22, ZNF232, ZNF274, ZNF334, ZNF385A, ZNF454, ZNF473, ZNF540, ZNF541, ZNF575, ZNF578, ZNF7, ZNF709, ZPBP2, ZSCAN12, ZSCAN23, ZSWIM3

Column: 13059_2014_435_MOESM6_ESM.txt--Gene
Genes (1011): AACS, ABCA4, ABHD17A, ABHD2, ABI3, ABLIM2, ABR, ABTB3, ACACA, ACADVL, ACOT11, ACOT13, ACOT7, ACSM6, ACTN3, ACYP2, ADAM7, ADAMTS2, ADAMTS7, ADAMTSL4, ADAP1, ADARB2, ADCY10, ADCY2, ADCY8, ADCY9, ADGRD1, ADGRG1, ADIPOQ, ADORA2B, AEN, AFAP1, AFDN, AFF3, AGAP1, AGAP2, AGRN, AGTRAP, AHR, AHRR, AKAP13, AKT1, ALDH2, ALDH3A1, ALPK1, ANGPTL5, ANKK1, ANKRD34C, ANKRD9, ANO1, ANO6, AP2A2, APBA2, APLP2, APOBEC3G, APP, AQP1, ARHGAP15, ARHGAP18, ARHGAP22, ARHGEF10, ARHGEF25, ARID1A, ARID1B, ARK2C, ARL10, ARL14EP, ARL15, ARSF, ARSJ, ASAP2, ASB10, ASIC1, ASIC2, ASIC4, ASPG, ATAD3C, ATG7, ATOH8, ATP11A, ATP4B, ATP5MF, ATP5PD, ATP6V0D1, ATP8B4, ATXN3L, ATXN7L1, B3GAT1, BACE1, BBOX1, BCAN, BCAR1, BCAR3, BCAS4, BEGAIN, BEND6, BLTP3B, BMP8B, BNC2, BRMS1, BRSK2, BTBD10, BTBD18, BTC, C10orf71, C11orf52, C12orf56, C4orf50, C5orf52, C6orf136, C9orf152, CA12, CABP1, CACNA1C, CACNA1D, CACNA2D2, CACNA2D3, CACNB2, CADPS, CALD1, CALHM3, CALML3, CAMKK1, CAMTA1, CAPN10, CAPN15, CAPN8, CAPZB, CARD10, CARD11, CARMIL2, CARS1, CASP4, CASP7, CAST, CASZ1, CCDC137, CCDC167, CCDC6, CCDC85C, CCND1, CCR6, CD2AP, CD3G, CD59, CDC42BPB, CDC42EP4, CDH1, CDH11, CDH22, CDH23, CDHR4, CDK17, CDK2AP2, CDKL2, CDYL, CEMP1, CES4A, CFAP74, CFAP77, CFAP92, CFTR, CGN, CGNL1, CHADL, CHCHD6, CHD2, CHD7, CHEK1, CHLSN, CHPF2, CHRM5, CHST11, CHSY1, CIB2, CIB3, CIMIP2B, CIPC, CIRBP, CIT, CLCN1, CLDN14, CLHC1, CLIP1, CLIP2, CLMN, CLUL1, CMIP, CNN2, CNP, COG5, COL18A1, COL25A1, COL4A2, COL5A1, COX4I2, COX6C, COX8A, CPA1, CPA2, CPD, CPEB3, CPEB4, CPLX1, CPVL, CRACDL, CRAMP1, CRB2, CRIM1, CRIP2, CRISPLD2, CRMP1, CRTC1, CSGALNACT1, CSNK1G2, CTBP1, CTDP1, CTNNA1, CTNND1, CUL7, CX3CL1, CYB561, CYB5D1, CYB5R4, DAAM1, DAB1, DAB2IP, DAGLA, DAPK1, DARS1, DAXX, DCAF16, DCPS, DEFB135, DEGS2, DENND1A, DENND2B, DENND5A, DGKG, DGKZ, DGLUCY, DIAPH3, DIP2C, DIRAS3, DIXDC1, DKK4, DLEU7, DLG5, DLGAP2, DLK1, DMBT1, DNAAF5, DNAH17, DNAH2, DNAH9, DNAJB5, DOC2B, DOCK2, DROSHA, DST, DUSP5, DVL1, EBAG9, EBF3, ECE1, ECM1, EDAR, EEPD1, EFNA5, EGFL8, EGFLAM, EGR1, EGR3, EHMT1, EIF4H, EIPR1, ELK3, ELN, ELOVL3, EMILIN3, ENPP4, ENTREP2, EPB41L4B, EPC1, EPS15L1, EPS8L2, ERAP1, ERRFI1, ESAM, ESPNL, ESR1, ETS1, ETV6, EVA1C, EVC, EXOC6, EXPH5, FADS1, FAF1, FAIM2, FAM107B, FAM111A, FAM120B, FAM135A, FAM170B, FAM219A, FAM222A, FAM228A, FAM241A, FAM3B, FAT1, FBLN2, FBLN5, FBXL13, FBXO40, FBXW10, FFAR2, FGFR2, FGGY, FHIT, FHL2, FKBP1A, FLOT1, FNDC3A, FNDC3B, FOXI1, FOXK2, FOXN3, FOXP1, FOXS1, FRK, FRMD4A, FTO, FUT3, FUT5, FUT6, FXR2, FXYD6, FZD1, GABRR2, GANC, GAS2L1, GAS7, GATA3, GATA4, GATA5, GBF1, GCH1, GCNT2, GFAP, GFI1, GIGYF1, GLIS1, GLRA1, GLRB, GNA15, GNAI1, GNB1, GNG12, GNG7, GOLGA3, GOSR1, GPD2, GPR152, GPR15LG, GPR75, GPRC5B, GPT2, GRAMD1B, GRAMD2B, GRAMD4, GRIP1, GRK5, GRTP1, GSE1, GSN, GSTZ1, GTF2E2, GUCY1A1, HCAR1, HCFC1, HDAC4, HDAC7, HEPACAM, HERPUD2, HEXA, HHLA1, HIF3A, HIGD1A, HIP1R, HMGCS2, HOXA3, HOXA5, HPGDS, HS3ST3B1, HSPA1L, HTRA3, HYAL2, ICAM2, ICAM4, ICAM5, IDO1, IFT122, IFT54, IGF1R, IGF2, IGF2R, IHO1, IKBKB, IL16, IL17B, IL17D, IL20RA, IL21, ILK, INF2, INPP5A, INS-IGF2, INSYN2B, IP6K2, IQCJ, IQUB, IRF2BP1, IRS2, ITGA6, IWS1, JADE1, JMJD1C, JPH4, KANK2, KANK4, KCNAB2, KCNC4, KCNH2, KCNH3, KCNIP3, KCNJ11, KCNJ12, KCNJ6, KCNK16, KCNMA1, KCNQ1, KCNQ2, KCTD12, KCTD14, KCTD2, KDF1, KDM4B, KDM4C, KHDC1L, KIAA0930, KIAA1217, KIAA1671, KIF24, KIF25, KIF26A, KIRREL3, KLF16, KLHDC7B, KLHL1, KLHL30, KRT14, KRT5, KRT75, KRTAP3-1, KSR1, LACTB, LAMC2, LASP1, LCN8, LHPP, LILRA2, LIMS1, LIMS2, LIPC, LMAN2, LMF1, LMO4, LMO7, LMOD1, LMTK1, LONP2, LPAR3, LPP, LRIG1, LRP2, LRP5, LRPAP1, LRRC17, LRRC36, LRRFIP1, LRRTM2, LSP1, LYPD1, LZTS2, MACF1, MAD1L1, MAEA, MAFB, MAGEC3, MAGI1, MAML3, MAN2A1, MAN2B1, MAPK12, MAPKBP1, MARCHF10, MARCHF11, MAST4, MB, MBNL2, MBP, MCAM, MCCC2, MCF2L, MCTP1, MEAK7, MED24, MEGF6, MEIS2, MEPCE, MET, METRNL, MGAT4C, MGAT5, MGMT, MGP, MICAL2, MICAL3, MICALL2, MICOS10, MIDN, MIEF1, MIX23, MKNK2, MLLT1, MLLT3, MLPH, MLXIP, MMACHC, MMEL1, MMP1, MNT, MOG, MRC2, MROH7, MRPL14, MRPL2, MRPS28, MRPS30, MSL3, MSRA, MTA1, MTHFD1L, MTMR7, MTSS2, MTUS2, MUC2, MUC5B, MXRA8, MYADML2, MYL9, MYLK, MYO18A, MYO1C, MYOM3, NAA38, NALF1, NAP1L4, NAV1, NAV2, NBPF15, NCALD, NCAPG, NCKAP5, NCOA2, NCOR2, NDNF, NEK10, NELFA, NFIX, NGFR, NHS, NHSL3, NKX1-2, NLK, NMRK1, NOL12, NOTCH3, NOTCH4, NOX3, NPTN, NR2F6, NR3C1, NRAP, NRROS, NRXN3, NSUN4, NT5DC1, NTNG2, NWD1, NXPH2, OCA2, OCSTAMP, ODAD3, OPA3, OPCML, OPRD1, OPRM1, OR13J1, OR51G1, OR51G2, OR6C68, ORAI2, OSBPL5, OTOP3, OVOL1, OXLD1, OXTR, P2RX1, P4HA3, PALLD, PALM2AKAP2, PAM, PARK7, PATE4, PCDHB1, PCGF3, PDE1A, PDE2A, PDE4B, PDE4D, PDE4DIP, PDGFA, PDGFC, PDLIM3, PDLIM7, PDXK, PDZK1, PEBP4, PEG3, PEX14, PFKFB3, PFKP, PFN3, PGLYRP2, PGPEP1, PGR, PHF12, PHGR1, PHLPP2, PIEZO2, PIK3AP1, PIK3CD, PISD, PITPNA, PITPNM2, PITX1, PKIB, PKM, PKNOX2, PKP3, PKP4, PLA2G4E, PLAAT5, PLAGL1, PLAT, PLCH2, PLEC, PLEK2, PLEKHA7, PLEKHG2, PLEKHG7, PLEKHH2, PLEKHH3, PLG, PLOD1, PLPPR2, PLXNB1, PNMA8B, POLR1D, POLR2I, POMT2, POU2AF1, POU6F2, PPFIA3, PPFIBP2, PPM1F, PPM1J, PPP1R13B, PPP1R13L, PPP2R1B, PPT2, PRAF2, PRAM1, PRDM15, PRDM16, PRDM8, PRKAG2, PRKAR1B, PRKCA, PRKCZ, PRKN, PRRT1, PRRT4, PRRX2, PRTFDC1, PSG2, PSG3, PSG8, PSORS1C1, PTBP1, PTDSS1, PTDSS2, PTEN, PTGR2, PTH1R, PTPN18, PTPN23, PTPRF, PTPRN2, PYGB, QPCT, RAB40C, RAD51B, RADIL, RAI1, RALGDS, RAPGEF3, RAPGEF5, RARRES2, RASA3, RASAL1, RBFOX2, RBFOX3, RBM20, RBM5, RBPMS, RCOR1, RD3, REEP3, RERE, RFFL, RFLNA, RFWD3, RFX2, RGL1, RGL3, RGS12, RGS6, RHBDL3, RHOC, RIN3, RIPOR2, RNF186, RNF212, RNH1, RNLS, RORA, RPAP1, RPS27A, RPS6KA2, RRM2, RSAD1, RTF1, RTP5, RUFY1, RUNX1, RUSC1, RXRA, SACK1E, SALL2, SBNO2, SCAP, SCARA5, SCARB1, SCD, SCG5, SCMH1, SCN10A, SCN2A, SCN4B, SCOC, SCRT2, SCT, SCUBE2, SDCBP2, SELENOW, SEMA3B, SERPINA1, SERPINA10, SERPINA11, SERPINB5, SERPINF2, SESN3, SFXN5, SH2D5, SH3BP2, SH3PXD2A, SHD, SIK2, SIK3, SIRAL2, SIX3, SKI, SKIC3, SLC12A8, SLC15A4, SLC1A2, SLC20A2, SLC24A4, SLC25A12, SLC2A11, SLC2A6, SLC39A6, SLC43A1, SLC44A3, SLC46A1, SLC67A1, SLC6A9, SLC7A11, SLC7A6, SLIT3, SLN, SMAD7, SMIM24, SMOC2, SNN, SNU13, SNX30, SNX9, SORBS2, SORCS2, SORD, SOX10, SOX7, SPAG17, SPATS2L, SPDYE4, SPEN, SPG7, SPNS3, SPON2, SPRED2, SPTAN1, SPTB, SPTBN1, SRCIN1, SREBF1, SRSF8, SSBP3, ST8SIA6, STAG2, STAP2, STARD13, STN1, STON2, SUB1, SUFU, SUGP2, SUMO3, SYCE3, SYCN, SYNJ2, SYT7, SYT8, SZRD1, TACC2, TALDO1, TANGO6, TBC1D14, TBC1D8, TBC1D9, TBCB, TBCD, TCF21, TCF7L1, TCL1A, TDP2, TDRD1, TELO2, TESC, TESK2, TET1, TFAP2A, TFF3, TGFBR3, TGIF1, TGM5, THAP4, THSD4, TIMP2, TLE3, TLK2, TM2D3, TMEM145, TMEM150C, TMEM151A, TMEM171, TMEM174, TMEM181, TMEM184A, TMEM184B, TMEM212, TMEM25, TMEM26, TMEM61, TMEM63B, TMLHE, TMPRSS12, TMPRSS13, TMPRSS3, TMPRSS4, TMPRSS6, TNFRSF10C, TNFRSF8, TNNI2, TNS3, TOLLIP, TOP1MT, TPM1, TPPP, TPRG1, TPST2, TRAF5, TRAF7, TRAK1, TREH, TRIM26, TRIM29, TRIM62, TRIO, TRIP13, TRPC6, TRPM1, TRPM2, TRPM6, TSNARE1, TSPAN1, TSPAN2, TSPAN4, TTBK1, TTF2, TUB, TVP23B, TXNDC11, TXNL1, UBAC2, UBAP2, UBC, UBR5, UGGT2, UGT1A10, UGT1A6, UGT1A7, UGT1A8, UGT1A9, UHRF1, UMODL1, UNC119, UPK2, USP13, USP2, USP22, USP24, USP35, VANGL1, VCAN, VMO1, VPS18, VPS37B, VWA8, WDFY1, WDR25, WDR81, WFDC10B, WFDC13, WNT9B, XIRP1, XKR6, YAP1, YKT6, ZAP70, ZBTB10, ZBTB16, ZBTB4, ZBTB40, ZBTB7C, ZFHX3, ZFR2, ZIM2, ZMIZ1, ZNF154, ZNF212, ZNF225, ZNF256, ZNF282, ZNF331, ZNF358, ZNF423, ZNF460, ZNF462, ZNF469, ZNF608, ZNF750, ZNF776, ZNF862, ZNRF1, ZSCAN18, ZSCAN22, ZZEF1
